Gene lists read by software from the paper's tables and supplementary files (Rummagene). Names were converted to human gene symbols, whatever the organism studied; row order is not kept.

Genes (20): MIB2, KLF5, USF2, GFI1, PPARG, TFAP2C, TP63, PPARA, FOXJ1, PITX1, POU2F1, STAT1, SMARCA2, NRF1, SREBF1, SP4, SND1, TEAD2, NFYB, HIVEP1
Column: mmc1.pdf-5-CRX

Genes (9): NFATC2, GATA3, FOS, MYC, NFE2, VDR, IRF2, CEBPB, NFE2L2
Column: mmc1.pdf-26-Transcription_factors

Paper: PMC12205668
